Gene lists read by software from the paper's tables and supplementary files (Rummagene). Names were converted to human gene symbols, whatever the organism studied; row order is not kept.

Genes (6): ARPP21, CCS, CMAS, CNTN3, CS, MID1
Column: brainsci-12-00108.nxml--Type_of_Study
Caption: 7 papers were classified as poor, 15 as fair and 18 as good quality (**Table 1**)  Overview of included studies with information on type, imaging method and quality assessmentOSCCSCSCSSCOSRCTCICSRCSCTPCS

Paper: PMC8773773
